Paper: PMC6105712 (part 5 of 7)
Gene lists read by software from the paper's tables and supplementary files (Rummagene). Names were converted to human gene symbols, whatever the organism studied; row order is not kept.

Column: 41598_2018_31102_MOESM4_ESM.xls-Gene_lists-Unnamed_7
Caption: Table S3
Genes (1439): ZNF692, CCDC126, ZC2HC1A, PRKCE, RARRES1, FAT4, SCN2A, IFITM1, CREG1, KLHL5, SRSF8, ZNF429, ATF7IP2, RIGI, CNTRL, FAM53A, TTC38, RTTN, TRIM25, MAN1C1, FAABTP, IRAK1BP1, ZNF518A, ZNF678, ZNF525, MKNK2, TFAM, RRAGB, PAIP1, HIP1, INVS, MPZL3, SVIP, AFTPH, IMPA2, ZNF808, DISP2, PPIL3, FOXN3, RRM2B, ZXDA, HOXA6, STAT1, PPARA, PRAF2, ZBTB1, CABP5, LMBRD1, FDXR, FAM221A, CLCC1, ADAR, ZMAT3, ZNF215, ZNF782, ERMAP, TIA1, MAP3K5, CLGN, IRAK3, ZNF75D, SP140L, NEIL1, ZNF248, ADGRA2, CYB561D1, PARP4, TRAM1L1, MATCAP2, STK38L, PCED1A, CD2AP, PARP14, SERP2, TMEM87B, H3C10, IFI27, KAT2A, GPR137B, PPIP5K2, TST, NT5M, AP1G1, BAZ2B, EVI5, DHX40, MBOAT1, KAT2B, HOXC4, CPT2, ZNF300, RNF26, PDP2, YIPF1, LYRM7, OR10G8, DNAAF11, PDE5A, ZNF528, MFSD1, DNASE1, PLEKHH2, PBX1, ZNF461, BBS1, ZNF493, HERPUD2, GPR21, C6orf47, XTBD1, RPE, MRFAP1L1, TYW3, THEM4, CYBRD1, SGSH, ZNF322, NAA38, SEPSECS, DCPH1, ZNF226, DDHD2, ZNF527, TMEM243, DHRS11, KCNT2, CHEK1, OR51A4, OAS1, CARHSP1, TAF2, SAMHD1, IFIH1, TBC1D3F, RAB6B, HUS1, MYH10, SKIL, SLC35A3, CDK14, FAAH, MAMSTR, TAF1B, EDNRB, PTPN9, MTF1, STEAP4, VMO1, SAXO6, DNAJC27, CENPQ, ERAP2, ZNF219, HOXA5, GDE1, MPV17L, EPSTI1, CCNE2, SRSF11, GUSB, MIPOL1, ZNF223, RPS6KB1, GPR135, H4C4, ATP23, ACOX2, PHF11, CSNK1G3, PNPLA6, COG1, SLC38A4, GSR, EPB41L2, TRIM48, RBBP8, ZNF521, TBK1, QDPR, KLHL8, GSTM4, BBS7, IPO13, IFI44, FAM13B, ZNF620, GDAP1, CYB5A, ZNF566, SPATA18, SLC35F2, FMNL2, AHCYL2, BCORL1, VMAC, PDSS2, ARRDC4, TTC39C, ABHD14B, CPSF1, SLC7A8, EGFR, GNB5, ZNF786, TRPC1, PRR14, CREBL2, ZNF180, ATOH7, CC2D1A, CEP15, GPRASP3, NBPF12, NLRP1, PLA2R1, TRIM16, ATP6V1A, CARF, HDAC8, PHACTR4, HYI, HAUS1, MSS51, ITFG1, PIK3R2, PHKA2, TMOD2, PTEN, PCDHB8, PIGY, SLC35B4, NIPSNAP3A, SMIM10, TBC1D5, C2orf68, SFRP4, JMY, PRSS27, ZNF721, ZSWIM1, NCOA7, PSTK, GKAP1, SLC25A12, TAF8, CLN3, NUP43, SEMA4F, TRIM56, FBXO21, CRYL1, PRKCI, PCSK6, HACD4, MEST, MMD, RIDA, SPIN4, TYMS, BBX, GTF2IRD2, LRRC49, CENPO, SNX24, ZNF260, CPLANE1, SGK3, FYCO1, SCML2, IFITM3, MANEA, SELENBP1, ZNF738, DISP1, RNF213, ZNF599, AP5B1, ABHD17C, GCFC2, CACNB3, PLD2, DYNC2H1, AADAT, KANSL1, ZNF571, RPP40, ZNF559, AKR1C2, IER3IP1, MAP9, FAM222B, ASB13, PDE8A, ZFP90, PARP9, DHRS7, HDHD2, UNC119, SPRED1, TEAD2, POU4F1, SFRP5, GCLM, CCDC171, IRF9, ANKFY1, CENATAC, RAF1, GAB1, TCFL5, DHX58, ZC3HAV1, HMGXB4, USP17L2, CDIN1, C5, PCMTD2, ZNF287, LYPD6, IDE, PGAP3, STAT5A, RPP21, CLASP2, SLC36A4, KRAS, RYK, SFXN1, SLC9B2, SLC25A27, MSRA, CELSR2, RUMY4, ACSS3, DNASE2, SMPD2, ZFP2, ARHGAP44, NETO2, ZNF570, TBC1D8B, HSDL1, ZNF783, MPZ, GATAD1, RIPK1, OCRL, OR10C1, TUBE1, WDR76, FBXL14, ZNF415, SCPEP1, PCCB, FHIT, ERCC6, APOBEC3D, UBXN8, SCD5, THYN1, REPS2, RPA3, SHROOM1, HSD17B4, TTC28, UBE2L6, ARHGAP28, HNRNPA1L2, CYP27A1, EEF2K, USP54, ABHD18, ERO1B, GTPBP8, ZNF792, PLPP3, FAM185A, CNTLN, PHYH, KBTBD6, RALGPS1, FAM161A, HLA-E, FIG4, IFT52, ZNF224, ZNF718, NXPE3, PSME1, DIS3L, L3MBTL3, DTX3, UBXN2B, SECISBP2, MKNK1, EPHB2, LGALS3BP, PARD6B, NFS1, LRRC37A, PTBP2, TMEM238, ZNF578, ZNF585A, C2CD5, TBPL1, CDADC1, TCF7L2, PACC1, GPD1L, MAP2K6, RIC8B, PRRT3, NAIP, LYSMD2, SPIN3, FBXO25, ZNF615, IL17RC, NCOA1, CYB5D2, OSTM1, PGAM4, MPZL1, COQ2, PPIP5K1, TBC1D3B, ZNF283, FBXO5, TMEM140, EHHADH, TNS2, KLF10, BBS2, PDE6A, PLAAT4, MTFR1, ACER2, PPIF, TYSND1, TATDN3, FMO5, ELMOD3, WHRN, PTPN18, TBC1D3G, NBPF11, CLDN15, ZCCHC2, CWC22, MT1X, MAOA, CEP120, FAM120C, APOC1, ZC3HAV1L, FRAT1, DHTKD1, SPTLC1, ACYP1, TLR1, TADA1, MRPL34, SPICE1, YY2, ZSWIM6, MVB12B, GABBR1, ZNF232, FBXW2, CASP2, THOC3, MAP4K3, ZNF675, ANKAR, SLC25A17, MEX3A, NAP1L3, PHF13, ZNF268, TXNIP, EFNA4, PNISR, WLS, SHTN1, GPAM, PUS7L, SENP7, SPR, PRDX2, INPP5D, CLYBL, HCN3, C17orf75, YIPF6, TESK2, DPYSL2, ZNF836, PROCR, DHRS1, FBXO22, DMXL2, SBF2, MAB21L1, GABRE, LSM11, ZNF311, DORIP1, COMMD8, ZNF436, VAMP1, DNM1L, SLC48A1, TMEM62, PPOX, CPT1C, NFKBIE, FBXO6, B3GALT6, DNAJC9, CCDC191, LY6E, TTC21B, YPEL3, ZSWIM4, GNPDA2, BST2, PLS1, TPSAB1, TLR3, ZNG1E, MYBL1, RNF135, FGD6, UBXN2A, WDR7, ADSS2, TKT, RADX, SLC47A1, UVRAG, TMED8, PGBD1, GRK4, PHLPP2, TRIM14, BDH2, NLGN4Y, RBBP9, PLA2G12A, MTMR11, WDR11, NAXE, OSBPL11, TRAM1, P2RX4, ZNF799, STK4, RBCK1, ZBTB11, INPP4A, PPCS, ADAT1, TMCO6, TEC, SP110, ARSK, RSBN1L, ROBO1, WWC2, AP3B2, AUH, DNAI3, CEP126, H2BC11, NLK, ABCC5, CYB5R4, SERPINB9, ZNF774, SELENOP, PARP12, POLR3G, BMP8A, STAP2, RFFL, PPM1D, BBS9, MCUB, RFTN2, TMEM160, SFMBT2, MBTD1, CAMTA2, EFCAB7, KYAT3, TLCD2, CNEP1R1, NBPF1, CEP70, APH1B, ZNF264, C1S, ACTRT3, TK2, CGAS, MX1, RNF125, TRIM68, ZNF585B, STX18, CYP2U1, EEIG2, NDRG3, SVBP, C20orf96, NDC1, EPN2, KIFAP3, IFITM2, EPHX1, JADE2, PIP4P2, ST6GALNAC2, EYA4, ZC3H8, ANG, PCBD1, LRRC37B, CHMP2B, TNFSF12-TNFSF13, TMCO4, VWA8, PRRG4, KPNA5, FLT3LG, ZNF45, PARD6A, TDRD3, RYBP, IGFBP6, C9orf72, NPR2, ZC4H2, TTC14, PCDHB9, RBM45, HSD17B11, NAGPA, H3-3B, RPS6KA6, SYNJ1, C5orf63, ALDH16A1, GSAP, ZCCHC14, ZNF486, PABPC5, PPT1, PPP1R3F, SOX8, IRF7, ESYT3, USP17L5, TRIM21, ABITRAM, RNFT2, SGPL1, SMYD3, SRI, TRIAP1, PYGM, PROS1, ZNF883, BHMT2, TAS2R30, CCDC30, BPHL, FAM168A, CELA3A, NUDT7, MYO6, RFXAP, MYLK4, ME2, ZDHHC18, CD83, LIPT2, OR4F5, GTF2H2, MICU3, OGFR, SOX13, LANCL1, MYBPHL, FLNB, PAX3, RBL1, MIER3, TMEM242, KLHL15, PXMP4, LYPLA1, HEXD, ENPP5, ZNF10, THNSL2, SUPT4H1, ADHFE1, USP49, SUZ12, DOCK1, SESN3, MT1A, SHMT1, ARHGEF11, EXD2, DTNBP1, ZNF91, ZNF554, MT2A, ERMARD, LGALSL, BNC2, STAMBPL1, KIF3A, PUS10, SIRT3, BEX4, SLC35D2, ZNF141, ITFG2, COQ3, GAL3ST4, RNF130, TTC32, SLC18B1, LRP11, RASA2, SERPING1, TLK1, NAP1L5, SPATA21, CDK8, MCCC2, PRR4, DIRAS3, AKR1C3, SAP30L, VPS13A, SEC11C, ZNF600, ZNF430, GNG11, SLC25A23, RTN1, ZNF846, MT1G, TXNDC16, ZSCAN23, ZBTB39, SLC12A6, GBP3, TANK, CEL, CCDC15, PGAP2, SCAMP5, C3AR1, PLSCR1, CACHD1, KBTBD8, TRIM9, TRIM52, KLC1, SAMD9L, MANEAL, IDH3A, TCP11L2, IFIT5, HFE, GDAP2, ZNF711, SLC46A3, PYCARD, FBXO3, H1-6, ZNF549, EFEMP1, MED21, PLCXD1, PRKD3, ASPA, TMEM35B, CA13, CFAP206, DYRK1B, CPNE8, ABCA8, AASDH, LRCH2, MID1, XAF1, MOV10, SLC2A3, MVB12A, DCLRE1A, OAS2, PIEZO2, POGLUT2, POLL, CEP290, ZSCAN26, DPH6, ZNF630, MAP2K4, UMPS, UBA7, NIPSNAP2, CYB5D1, BMERB1, MIF4GD, KCTD2, FRRS1, IFI44L, GHR, PABPC4L, ATPAF1, MINK1, ZNF266, ALDH5A1, GM2A, CHRNA5, DDRGK1, RHOD, SPIN1, SHFL, COG5, ZNF37A, FAN1, LBR, TAP1, SLC39A11, KIAA1328, BTBD2, RCOR1, NIPAL3, MAGEH1, AEBP2, BTBD8, GK5, MTF2, PIP4K2C, MIMS2, ECHDC2, MT1M, CELA2B, CASP6, PODN, ZNF677, VPS4B, FANCF, ALG6, CAPS2, ING4, DYM, N4BP2L1, TBC1D9, PIGB, GPR137C, STX3, ZNF419, AP2B1, PDE6D, ARHGEF35, SLC39A3, RRM1, H2AJ, TFCP2L1, IFIT1, CAMLG, FLVCR1, KHDC1, FAM135A, TMOD3, IGK, INTS6L, ZFP37, ZNF714, CETN3, SYPL1, AVL9, C2, NCOA3, RSRP1, PALS1, CYP2D7, METTL14, POMGNT2, NIPSNAP3B, PAIP2B, GLRB, MT1F, HIBCH, ZNF616, SLC35A1, PTX3, PAXBP1, GABARAPL1, NET1, BMAL2, ACVR2B, TNKS2, FAM32A, HPS3, NPM3, MAP3K12, ASPHD2, ZNF845, SYT11, ABRACL, ZNF613, TTLL5, MBLAC2, ABCA1, SLC25A19, MT1E, AGBL5, SLC25A35, HLTF, TSPAN12, MORC4, GINM1, CMBL, NIPA1, WASF1, WIPI2, ZNF658, ARL13B, NCOA2, KIF21A, SQOR, ZNF705G, SESN1, TMEM117, GNB4, SALL2, CPT1A, BAX, ATG10, USP37, ROGDI, CEBPD, LGMN, CADM4, DONSON, TRMT11, PCMTD1, SENP1, RETSAT, TM7SF3, OAS3, DNAJC24, RALGDS, UBP1, SPRR2A, SMIM8, ZNF681, PAFAH1B3, ACP6, HPRT1, IMPA1, CTDSPL2, ENPP4, VAMP7, DNAJC28, MSH2, DTX3L, SLC9A6, PAPSS2, LRRC37A3, C11orf71, KIF16B, ZNF502, GPR108, AP1AR, ZNF184, HMGN5, CC2D2A, MAP3K3, ZNF83, GLMP, PARP15, SLC26A11, B2M, TBC1D3, STXBP1, ERN1, PDK4, DLK2, USP18, GLMN, SNX4, TEX10, DHRS3, NSMCE3, ELOVL5, SMIM13, IFI6, CDKN2AIP, COG6, SMIM14, KIAA1143, GREB1L, ZDHHC13, DENND1B, SMURF2, KDM4D, ZNF510, SCP2, CNOT6, MZT2B, TRIM6-TRIM34, SMPDL3A, PLSCR4, WWC3, PAQR3, ISG15, NMRAL1, TRANK1, ABHD15, MX2, KCTD18, APLP1, NEU3, WDR19, FMO4, OR14J1, H2BC18, ZNF514, VPS39, SLC37A1, RAB3IP, FAM184A, MMS22L, POLI, IFI16, ULK2, IGF2BP2, ZNF236, FAM91A1, FAXDC2, TPTE, SUPT16H, ZNF154, COMMD7, UBXN11, EHMT2, TRIB2, GCLC, ABCC3, ZNF117, ZNF267, TMEM25, LHPP, ZFP14, CPVL, OCIAD2, SLC30A7, LACTB, GNPTAB, NUDT6, GAREM1, VPS4A, TMEM267, SNX16, MPP1, LRRK2, CTPS2, SCGB2B2, TRIM2, MTFMT, DRAM1, SKA1, MPO, TARBP1, ZNF569, ZNF607, KBTBD3, ISOC1, RAB8B, PRTG, ZNF418, CPEB3, MTCL3, CAMK1, SAMD9, ZSCAN31, CCL2, VANGL2, ANKEF1, AP1S2, CHIC1, ALDH3A2, EID2B, PLBD1, STX6, USP30, TRIM22, REEP3, ZNF445, SLC49A4, H2BC13, MYCBP2, TAS2R14, LTB4R, FUCA1, PSTPIP2, UST, CTC1, KIAA0513, SLC29A3, LRRCC1, ZNF567, CMTM3, DDB2, ALDH2, ZNF594, DGLUCY, ZNHIT6, C1RL, CNP, TMEM67, TXNRD3, ZDHHC23, SASS6, CABYR, TBC1D32, PCNX2, ERG28, HSBP1L1, WDR59, ZNF17, ZKSCAN4, ZNF484, TMEM217, REEP2, HELLS, UBE2E3, CDCA7L, NBPF3, CTSO, FAM111A, N4BP3, WDR17, DNAJC12, HADHB, BRWD3, COL14A1, STAT2, SCN8A, PRKD2, ANKRD13A, TTPAL, CNTD1, ACTR3C, CAAP1, HACE1, NEO1, HERC6, CALCRL, PEX11A, HP1BP3, PRIM1, DOK4, GPR155, SAP130, SLC16A13, DDX60, ZNF667, KIR3DL2, TCTN2, TMBIM4, RAB3GAP1, ZNF468, VPS41, MFSD6, NLGN2, ACOT1, NFATC2IP, TWSG1, ZMYM3, CBR4, ZNF568, NAA35, IKZF2, H2BC9, RAMAC, VSIG10, WASHC4, ZNF563, CCND3, OXER1, RPIA, CRAT, NQO1, NMI, ZNF320, EPB41, TUBD1, BEND7, MED23, NHLRC3, APOL1, HOXA4, PCGF2, SLC7A11, SPAST, PATJ, RAB27A, SLC22A17, RCAN3, ANAPC4, CDIPT, MR1, ATL3, NAA16, SLC25A30, MED12, CLSTN3, ZNF354A, ZYG11B, PTGR1, TRIM51, ADCY6, RDH10, MAP3K13, PSIP1, CROT, GLIPR1L2, POT1, FBXO9, IGDCC4, TAS2R19, PMS2, NUDT21, KLHL36, ZNF84, SETBP1, TMEM170B, TGDS, FCGR2B, FMR1, IL20RA, NAAA, XPA, ZNF699, HNMT, MINDY2, FKBP1B, PPP1R9A, SMARCD2, CASP4, RFK, HDAC1, SLC15A3, H2BC21, H2BC5, ZNF100, MRPS17, ARL6, PRPSAP1, RASA4B, POU5F1, TXLNG, PRAMEF10, SYNRG, OXCT1, C6orf136, LRBA, ANO8, LACC1, ILRUN, SPATA6, ADCK2, DIP2A, FBXL17, ACCS, ZNF253, ARHGEF25, ZNG1A, ACER3, SPTLC3, PIGM, METTL25, FRMD5, CHD1L, LACTB2, GJD2, ZNF235, ZNF30, BTD, GDPD1, KRT6B, YEATS4, JHY, TTC8, ZNF43, SPDYE2, LRIF1, IFT56, TMTC4, TAOK3, MPHOSPH8, KLHL24, DENND11, INPP5B, CCDC28A, TSLIG3C, SLC16A4, ABHD5, SMIM11, HYKK, DMXL1, VHL, EBPL, CNRIP1, ZNF32, DCLRE1B, PTCHD4, FGF2, ATP5MG, C1GALT1C1, PRKCD, CLIP3, DCAF10, SLC41A2, ANKRA2, MXI1, ANKRD26, IFI35, ANAPC16, ARV1, PRKAR2B, RILPL2, MID2, IFIT2, NBEA, ZNF582, HTATIP2, AMDHD1, LPCAT2, TAS2R20, ABHD10, RALGAPA2, ZNF577, MDM2, IKBKE, PABPC1L, ANGEL2, PEX6, CYP2R1, OSBPL1A, SLC30A1, IL17RA, SPMIP4, ZNF354C, SLC40A1, ZNF329, KNL1, USP27X, MEGF9, RALGPS2, UBE2V1, DCAF17, ETFRF1, ZNF611, RAVER2, FNDC4, PGAP1, CBX6, AP1G2, C3, FAM171B, TMEM68, ODF2L, MADD, FANCL, TBC1D3H, NPL, ZFP30, IKZF4, TUBG2, GOLM2, MAPKBP1, IFIT3, HERC5, RBM43, DFFB, AP1S1, ZNF284, TIMELESS, ATP6V0E2, CYP1B1, MACROH2A2, KRT9, CDC7, PPIC, ARRB2, BCAT2, PGM2L1, DLG5, ENTPD4, DENND4A, TBC1D14, ATL1, HINT2, PCDHB14, ZNF101, ZNF345, FGL2, RWDD3, ZNF25, ZBED8, GDF11, IDNK, MANSC1, TAS2R10, DENND6A, ZNF420, GSTA4, C17orf100, ZDHHC15, APLF, CCDC125, CIMAP3, GNE, ZNF618, THAP10

Column: 41598_2018_31102_MOESM4_ESM.xls-Gene_lists-Unnamed_8
Caption: Table S3
Genes (842): H3-3B, TRIM22, SP110, GAREM1, RBBP9, ALDH2, HSDL1, CENPO, REEP3, MSS51, FIG4, SLC38A4, CDKN2AIP, DENND11, DLG5, ZNF226, TRPC1, ANKFY1, ZNF527, TFCP2L1, TKT, TXNDC16, AVL9, CCDC30, CRYL1, ZNF45, RFK, NCOA2, EPN2, ZNF32, LRRCC1, FLVCR1, TMTC4, EFCAB7, ZNF461, CNRIP1, NHLRC3, AKR1C3, CYP2R1, ZNF705G, DOK4, GABRE, ADAR, SENP1, ZNF184, HERC6, LY6E, TWSG1, ENTPD4, UBXN8, EFNA4, HOXA5, ZNF786, ZNF521, ZNF578, KBTBD8, TMEM62, LRP11, ZNF180, ZDHHC13, BDH2, P2RX4, EVI5, COQ3, ABCC5, ABITRAM, UBE2E3, H1-6, ZBTB1, MANSC1, SGPL1, ZNF799, SLC30A1, H2BC9, RAB3GAP1, DMXL1, SRSF8, ZNF554, SYT11, GCLC, ZXDA, OXER1, NEO1, LRRC37B, RWDD3, VPS4B, CCL2, MX2, PTGR1, DNAJC12, UBE2L6, SLC30A7, FRMD5, SLC25A17, FBXO22, MEX3A, ZNF117, ZNF718, MYCBP2, TAS2R14, THAP10, SECISBP2, KIAA1328, IDE, CDIPT, MKNK2, TCFL5, CEP126, RARRES1, CBX6, ZNF224, GNPDA2, DHRS7, MAB21L1, SMIM8, IGFBP6, LPCAT2, NLRP1, STX18, CPT1A, SAMD9L, GINM1, HMGN5, CDK14, GSTA4, EPB41L2, MINDY2, ABHD18, SLC25A12, BEX4, IDNK, HIBCH, GDAP1, CLDN15, TRAM1, GREB1L, SFXN1, ACER2, GDE1, SPTLC3, MYBPHL, BAZ2B, ANKRD26, ZNF329, PRTG, CREG1, PPM1D, CYP1B1, RBCK1, EGFR, SESN3, SBF2, IFIT1, PAPSS2, MAP3K3, PIGB, BCAT2, FANCL, RASA4B, GCFC2, NFKBIE, JADE2, TSPAN12, ACTR3C, PARP4, RAB27A, FAM13B, DYM, ZNF322, SEMA4F, SNX16, ERMAP, C3AR1, CDADC1, SLC48A1, SPIN3, RRM2B, IGDCC4, CARF, NET1, CACNB3, USP27X, C1S, SLC2A3, UNC119, KLHL24, N4BP2L1, PDE8A, RSBN1L, LYSMD2, RCOR1, CACHD1, ZNF300, CCND3, ZNF264, ZNF585B, EID2B, YIPF1, MT1X, ARSK, IFI44, GNB4, IDH3A, ZC3HAV1L, SMIM13, BBS1, ZFP30, ZNF283, IER3IP1, DNAJC28, TRIAP1, ZNF154, SCN8A, KIAA0513, OCIAD2, ZNF248, ANO8, AP1S1, VSIG10, NAP1L3, N4BP3, EPB41, IGK, PARP15, ZNF615, PEX6, DIS3L, TLR1, SLC49A4, PLSCR1, VAMP7, NBPF12, STK4, PGM2L1, ATP6V1A, CDCA7L, VPS41, PPP1R9A, FLT3LG, OAS3, EEIG2, CLGN, C9orf72, MAOA, PODN, ABCC3, ZNF420, LSM11, EPHB2, AP1AR, RNF213, ZNF594, RAB8B, GAB1, SMYD3, BTBD8, EFEMP1, MAMSTR, TST, MT1M, TRIM9, DDX60, KIAA1143, PRIM1, SPAST, ZNF267, SCN2A, NAP1L5, IFITM2, TTPAL, CALCRL, NCOA3, ZNF266, CPEB3, CASP4, SUPT4H1, AFTPH, MRPL34, THEM4, PTCHD4, WLS, MT1F, PPIC, ZNF559, TLR3, UBA7, PAIP1, NMI, CYB561D1, DCAF10, SYPL1, MINK1, TYMS, PCMTD1, AADAT, WASHC4, ZNF846, STAMBPL1, VWA8, NAGPA, PARP9, VHL, SOX13, IFI16, ZNF607, HERPUD2, CAMTA2, ZNF83, ZC3HAV1, APOC1, IPO13, ANKRD13A, NIPAL3, ZNF549, ATL1, PPIF, ASPA, NBEA, IFT56, PLA2G12A, IRF9, MRPS17, ZNF219, ZNF468, KLF10, CNP, TMOD3, ZNF566, IFITM3, PAFAH1B3, PACC1, HPS3, ANG, HNMT, SERPINB9, TCF7L2, NIPSNAP3A, FAM171B, BPHL, PIGM, IFIT3, FRRS1, NBPF1, TBC1D9, PDE5A, OXCT1, AP5B1, RALGAPA2, PCSK6, PTBP2, NAA35, XAF1, C2, CYBRD1, UVRAG, BRWD3, BMAL2, DFFB, PPARA, ZNF30, PRKCI, SLC39A11, RAF1, MAP3K12, ZNF567, SQOR, C17orf100, MSH2, TRIM21, HSBP1L1, STAT5A, OAS2, FBXW2, BBS2, SLC7A11, CNEP1R1, MZT2B, PDE6D, NUDT6, ZNF618, MBTD1, POMGNT2, KLHL15, SPATA6, PYGM, KIF21A, BMERB1, LMBRD1, PCDHB8, CDC7, YPEL3, RPS6KA6, PPIP5K1, UMPS, STX3, CD83, BBS7, DNAI3, ZNF268, USP54, SPR, ALG6, B3GALT6, ATG10, CLIP3, PCED1A, ARHGAP28, GDPD1, ZSWIM6, ZFP14, PAIP2B, ZFP90, COG5, SLC35F2, PLSCR4, ZNF100, NAAA, ZNF714, PHF11, STX6, NIPSNAP3B, ENPP5, ACER3, SPTLC1, RDH10, SLC16A13, ZNF493, ZNF711, GNPTAB, RNF135, ZNF354C, SAMHD1, GRK4, CLN3, ZNF25, THYN1, HYKK, ZNF429, ZNF91, FAM111A, TXNRD3, ARRDC4, SLC41A2, ULK2, IGF2BP2, PHYH, OR10G8, TRANK1, SERP2, ZNF782, NCOA7, SHFL, AKR1C2, ZNF611, H2BC11, TMEM25, FAM91A1, TUBD1, SLC39A3, VAMP1, TEC, TMEM267, ACYP1, LRIF1, SAP30L, FLNB, ROBO1, DOCK1, ZNF836, CEP120, LBR, ENPP4, LRBA, ZNF568, POLL, GJD2, PLA2R1, KIF16B, MYBL1, RPS6KB1, HNRNPA1L2, SLC7A8, TMEM160, SPDYE2, PARP12, MTFR1, UST, SVBP, ZC4H2, SAMD9, SLC16A4, MCUB, PLS1, NBPF3, SFRP4, TMOD2, POGLUT2, ZFP37, CMBL, NAA38, WWC2, KLC1, DNAJC24, ZNF486, SGK3, EYA4, ZNF235, TBC1D14, MDM2, C6orf47, NLGN2, POU5F1, H3C10, ZNF354A, KCTD2, MOV10, TMEM87B, TUBE1, GLMP, NCOA1, DPYSL2, ERAP2, TMEM217, PLCXD1, ZNF630, GPR137B, GABARAPL1, RIGI, HACE1, ABHD5, LACC1, C2CD5, PSME1, ZNF37A, PABPC5, TRIB2, ERG28, SLC47A1, CTSO, DHTKD1, BBS9, CNOT6, ZNF699, BNC2, RALGPS2, HCN3, DHRS11, DCLRE1A, RAVER2, SFMBT2, LRRC37A3, WASF1, CADM4, MADD, HIP1, C11orf71, STXBP1, SLC40A1, ZCCHC14, PPT1, TRIM52, SGSH, SMURF2, ALDH3A2, ZDHHC15, MPZ, USP49, NUDT21, ING4, TUBG2, FAM120C, FAXDC2, ZMYM3, PTX3, TTLL5, LACTB2, ATP23, USP18, IFITM1, TEAD2, SPATA18, GAL3ST4, SPRR2A, ZNF232, LRRC37A, LGMN, ARV1, ATPAF1, COQ2, IL17RA, C1RL, CYP27A1, KANSL1, MEST, SCAMP5, CEL, ADHFE1, SETBP1, EPHX1, FGL2, GPAM, TRIM16, MIMS2, RBBP8, IFI27, RFFL, MX1, ZNF582, PATJ, RHOD, SEC11C, VPS13A, STAT2, PARP14, ZSWIM1, ZNF345, ISG15, CDK8, ABHD15, INPP4A, NIPSNAP2, PCNX2, MT1E, DNM1L, IRAK1BP1, PTEN, PYCARD, ZNF613, DDHD2, SLC15A3, CEP290, MED21, IFT52, INTS6L, TBC1D8B, APLF, FUCA1, CPNE8, HEXD, STAT1, TRIM2, GCLM, POLR3G, ACCS, SPMIP4, PRAMEF10, DENND1B, SLC35A3, MPZL3, FAM168A, FDXR, UBXN2B, NMRAL1, IFI6, SEPSECS, SLC18B1, LGALSL, ZNF667, MAP2K4, ZNF430, AUH, HAUS1, EPSTI1, TAP1, KLHL36, CHIC1, ZNF320, DENND6A, FGD6, PCMTD2, FGF2, NXPE3, RALGDS, ABCA1, CEP15, ZNF675, ZNF774, ZNF585A, CCDC125, PAQR3, SNX24, NDRG3, ZNF738, ABRACL, ACP6, IFI44L, DGLUCY, MACROH2A2, CPVL, CYB5R4, GHR, KBTBD3, CRAT, HTATIP2, MMD, TCP11L2, PCCB, KLHL5, ZNF658, CD2AP, SPRED1, PUS7L, CMTM3, PALS1, TMED8, DISP2, WDR76, RAMAC, SRI, CPT1C, OAS1, ZNF883, CELA3A, PDP2, FANCF, ESYT3, GDAP2, WDR19, XPA, CYB5D2, FAABTP, ZNHIT6, BST2, ZMAT3, COMMD8, RNFT2, AHCYL2, SLC9A6, TMEM243, LYRM7, GBP3, WIPI2, PCDHB14, FOXN3, TNKS2, KAT2A, ZNF284, ZNF845, ZNF418, PLAAT4, APOL1, HPRT1, AP3B2, ZNF808, MCCC2, IMPA1, FYCO1, MT2A, DMXL2, MTCL3, NT5M, SCPEP1, PIEZO2, RNF26, ZNF783, DDB2, XTBD1, ABHD17C, OSBPL11, PIP4P2, FAT4, MID1, KAT2B, COL14A1, FMR1, NBPF11, IMPA2, ZNF260, MBLAC2, FAM135A, CNTD1, MRFAP1L1, ZNF577, MT1A, ADSS2, COMMD7, ZNG1A, GPR135, DRAM1, HSD17B11, CROT, SLC35B4, BEND7, IRAK3, ILRUN, SKIL, DNASE2, MVB12A, TTC39C, ZNF514, SLC25A23, NIPA1, PIP4K2C, FBXO21, ZNF436, PPIL3, FAM222B, ACOT1, SLC46A3, IFIH1, REEP2, POU4F1, GSAP, PRRG4, MAP3K5, PDK4, YIPF6, DTX3L, DIRAS3, MEGF9, ZSWIM4, DCAF17, ZDHHC18, TNFSF12-TNFSF13, H2AJ, MR1, ZNF141, ERMARD, THOC3, ARHGEF35, RBL1, CREBL2, ZNF570, NQO1, NLK, BHMT2, LACTB, NEIL1, SCD5, RETSAT, GSR, TM7SF3, PARD6A, C5, EDNRB, SLC25A27, MAP9, UBE2V1, ERO1B, ELOVL5, SLC36A4, RPP40

Column: 41598_2018_31102_MOESM4_ESM.xls-Gene_lists-Unnamed_9
Caption: Table S3
Genes (594): NUDT7, FBXO3, CHEK1, ARRB2, VPS4A, RILPL2, ZNF569, TBC1D3F, LRRK2, ERN1, MKNK1, MYLK4, IKZF4, PIGY, ARHGEF25, ZNF616, IKBKE, TMEM238, PIK3R2, C1GALT1C1, CYB5A, GTF2IRD2, CGAS, SP140L, ZNF681, SHROOM1, TRIM14, RIC8B, SALL2, CELA2B, ZNF518A, RADX, RTN1, SLC26A11, PGAP1, NETO2, PMS2, ZNF17, SLC29A3, FCGR2B, TAS2R10, SESN1, GLRB, CBR4, FMO5, ZNF215, TRIM51, SHTN1, HADHB, TK2, CA13, TBC1D5, SUZ12, AP2B1, LIPT2, ZNF600, APLP1, UBXN11, GTF2H2, TMEM242, GDF11, ACSS3, SIRT3, PNISR, MTF1, PHACTR4, RCAN3, GKAP1, LRRC49, TMCO4, MATCAP2, INPP5D, ZNF287, KLHL8, FAM185A, SLC37A1, KYAT3, PRAF2, CARHSP1, CTC1, RNF125, CHRNA5, ZNF571, TBC1D3, RUMY4, TANK, H2BC13, IRF7, SYNJ1, ZDHHC23, ZSCAN26, CETN3, CAMLG, STK38L, PRPSAP1, SPATA21, DHX58, MAP2K6, TRIM56, FAM32A, TATDN3, CEBPD, OGFR, CCDC191, ABHD14B, ZNF75D, TLK1, WHRN, RNF130, TAF8, CDIN1, WDR17, ZBED8, LYPLA1, ZNF10, ZNF236, ELMOD3, TMEM68, AP1G1, TMEM35B, KCNT2, SLC35D2, CHD1L, INVS, LHPP, MSRA, NUP43, ASPHD2, HMGXB4, TCTN2, RASA2, TPTE, MIER3, RPA3, PROS1, KNL1, HLA-E, RBM43, SERPING1, ATF7IP2, YY2, DENND4A, FBXL14, PLBD1, GNE, CNTLN, NAXE, KIFAP3, PSIP1, GPR21, RRAGB, USP30, TMBIM4, CENATAC, MVB12B, HINT2, ERCC6, SLC22A17, METTL14, PTPN18, ODF2L, H2BC18, PDE6A, MID2, DDRGK1, LTB4R, CASP6, AEBP2, C3, TRMT11, NLGN4Y, ABHD10, JHY, HACD4, GTPBP8, ZSCAN31, GNB5, FRAT1, HSD17B4, DNASE1, ZNG1E, ANKAR, SMARCD2, SAXO6, DIP2A, NPM3, NPR2, ITFG2, MMS22L, MYH10, ATP5MG, CEP70, WDR7, SLC12A6, ACOX2, CSNK1G3, ATP6V0E2, ZNF502, HUS1, GM2A, PPIP5K2, ZNF692, RPE, IFI35, PABPC4L, TAS2R20, MPV17L, EBPL, FAN1, TMEM117, FMO4, ZBTB11, WWC3, CHMP2B, FAM161A, ZNF620, SLC35A1, SMIM14, EHMT2, MAP3K13, MT1G, NSMCE3, TADA1, TRAM1L1, CENPQ, TBK1, ZNF792, ASB13, RFXAP, SFRP5, GK5, MPZL1, MED23, TSLIG3C, THNSL2, HP1BP3, KCTD18, POLI, HERC5, NEU3, MORC4, CABP5, ZC2HC1A, SRSF11, SOX8, ARHGAP44, PRKCE, DNAAF11, KPNA5, GLIPR1L2, PSTK, CWC22, ST6GALNAC2, CAAP1, RPIA, DNAJC27, ZNF419, NAIP, ITFG1, PTPN9, BTBD2, AP1G2, ZFP2, LANCL1, PRKD2, FBXO6, TBPL1, RSRP1, PGAP2, UBXN2A, ZSCAN23, GNG11, ANKRA2, UBP1, RFTN2, APH1B, PBX1, IKZF2, PXMP4, JMY, ZNF678, ME2, CABYR, WDR59, PPP1R3F, TLCD2, METTL25, GABBR1, ADCK2, SYNRG, PRRT3, SMPD2, C5orf63, OCRL, BAX, ZKSCAN4, SELENOP, VANGL2, DTX3, TEX10, CCDC15, TTC8, SVIP, KRT6B, WDR11, RAB6B, ACTRT3, ALDH5A1, CIMAP3, TTC28, BBX, TAF2, TAF1B, TXNIP, TXLNG, CPT2, IFIT5, PARD6B, MAPKBP1, CC2D1A, CPLANE1, USP17L5, SMIM11, DLK2, SPICE1, MFSD1, SNX4, NAA16, ZNF599, BCORL1, MXI1, ZC3H8, SASS6, MANEAL, PRKD3, USP17L2, USP37, PRSS27, BMP8A, CLASP2, NFS1, DORIP1, ALDH16A1, DCLRE1B, NDC1, TFAM, CLSTN3, ZNF101, ABCA8, VMAC, RAB3IP, DHRS1, REPS2, PCGF2, STEAP4, AGBL5, ZNF721, PHKA2, TAS2R30, H2BC21, GOLM2, OR51A4, PRR4, TBC1D3H, ZNF563, ZNF253, MAGEH1, PCDHB9, PLPP3, COG6, TBC1D3G, SMIM10, MAN1C1, HYI, SCGB2B2, CCDC126, ZNF311, GUSB, ECHDC2, FAAH, PUS10, DCPH1, STAP2, SCP2, RALGPS1, FKBP1B, C2orf68, FMNL2, PRDX2, ATOH7, RRM1, ZNF525, TBC1D32, VMO1, CYP2U1, PGBD1, DISP1, HFE, L3MBTL3, PAX3, NFATC2IP, RYBP, TMCO6, COG1, HDHD2, CTPS2, SUPT16H, HDAC8, TRIM25, DPH6, ZNF510, GATAD1, MPO, ISOC1, ANKEF1, RPP21, ZCCHC2, TBC1D3B, MIPOL1, PLEKHH2, MYO6, ANAPC16, YEATS4, ZNF84, ARL6, FAM221A, PEX11A, PHF13, GPD1L, MPP1, C20orf96, OR4F5, TYSND1, CNTRL, SAP130, ADGRA2, TRIM6-TRIM34, AP1S2, MPHOSPH8, TTC21B, SLC25A30, KRAS, CTDSPL2, CCDC28A, FBXL17, DTNBP1, TMEM170B, B2M, TRIM48, ARL13B, EEF2K, MTMR11, OR10C1, MICU3, CFAP206, GPR108, PSTPIP2, BTD, HLTF, FNDC4, SLC25A35, TDRD3, MAP4K3, FBXO5, HOXA4, MTF2, CC2D2A, EHHADH, TAS2R19, CCNE2, ATL3, ARHGEF11, ZNF484, CAPS2, DHRS3, CAMK1, SKA1, MFSD6, RBM45, GSTM4, PPOX, KHDC1, CYP2D7, INPP5B, AASDH, CCDC171, TNS2, HELLS, FBXO25, PRKAR2B, C17orf75, DYRK1B, RYK, DHX40, DYNC2H1, ADCY6, ADAT1, TTC32, DNAJC9, PCBD1, PGAP3, HDAC1, KBTBD6, CLCC1, MED12, IL17RC, TTC38, VPS39, HOXA6, CLYBL, TESK2, ZNF415, SHMT1, ANGEL2, CPSF1, PPCS, SMPDL3A, MIF4GD, H2BC5, ZNF677, ZNF528, ZNF223, TTC14, FAM184A, TARBP1, MBOAT1, TPSAB1, SENP7, POT1, TMEM140, ZYG11B, FAM53A, ZNF43, IL20RA, TIMELESS, TYW3, FHIT, RTTN, TIA1, ETFRF1, GPRASP3, TGDS, DONSON, GLMN, KIR3DL2, EXD2, SELENBP1, SPIN4, GPR155, KDM4D, TAOK3, H4C4, FBXO9, C6orf136, ROGDI, PRR14, LRCH2, SLC9B2, OSTM1, TRIM68, PDSS2, ANAPC4, PAXBP1, RIPK1, ZBTB39, HOXC4, IFIT2, QDPR, CELSR2, SPIN1, PHLPP2, CYB5D1, PABPC1L, ZNF445, ACVR2B, PROCR, NPL, PNPLA6, OSBPL1A, CASP2, OR14J1, LYPD6, AMDHD1, APOBEC3D, RIDA, TMEM67, LGALS3BP, GPR137C, PRKCD, MANEA, PGAM4, PLD2, SCML2, SLC25A19

Column: 41598_2018_31102_MOESM4_ESM.xls-Gene_lists-Unnamed_12
Caption: Table S3
Genes (804): TRAF6, CDC20, SEMA3C, COL12A1, NIBAN2, TAGLN, CYP2J2, KIF23, UBE2M, MAP1LC3A, ATAD5, GDF6, ANLN, LAPTM4B, CAVIN3, OR10G7, PRR11, PLAAT5, ANKRD52, VARS1, TGFB1I1, NXPE2, CDC6, C11orf24, FCGR2B, PHKA1, TAL2, ATP6V0E1, ITGA4, DNER, LGALS1, AKAP11, MELK, PCDH19, PPFIBP1, DMC1, H2BC14, GEMIN5, CDK18, COX8A, PRAMEF2, CCNA1, P2RY2, PNPLA4, MCM10, EEF1A2, ADISSP, USP43, EYA3, CAV1, NRAS, KCNA10, C1QL4, TMEM158, SEMA3E, LRP8, KIF2C, PPP1R3A, SACK1H, H2BC3, ZNF474, PPME1, MAPKAPK3, CNDP2, ACTN4, ACTR1A, DEPDC1, YWHAG, SGCG, BCL2L11, JAG1, A2M, TMEM132A, CAMKK2, SORBS2, LPCAT4, TSPAN7, CKMT2, KIF14, EFHD1, FTSJ1, NEMP1, NDP, IGSF8, NUTF2, XIRP2, PRC1, FSTL3, PPP1R27, MMP2, GTSE1, STIP1, TIPE3, COX6A2, LTBP1, SNX17, PCYT2, PRR16, SYNC, LRRC1, ABCA4, ITGB8, POP1, TAF13, NT5DC2, H1-5, SLC6A9, TPRG1, RBM3, SBK1, TENT5B, ATOSB, GRIP2, ULBP1, TIMM8A, NUDT11, ALPL, DSTN, PITPNM3, CACNG1, GTF3C6, GJD4, PCLAF, MYL2, CES4A, PHOSPHO1, KNL1, MFSD6, KLHL40, COL10A1, TP53I11, CPEB2, TUFT1, TAGLN2, NCKAP5L, VEGFC, MON1B, GPX7, INHBE, COL11A1, FRAS1, LBH, SLC35A2, TSR2, SHF, ERLIN1, MCF2, TOM1L2, ARHGEF37, ARHGAP23, CACNA1H, SOD3, UCP3, SORCS3, MYBPC2, AKNAD1, AKAP13, SCRG1, ATP1B4, HAPLN3, ALDH1L2, DNAJB1, DRP2, FDPS, NMNAT2, MMS19, NMRK2, AOX1, MYBPC1, INSIG1, SLC24A2, MYH10, SMAP2, IGFBPL1, DHCR24, CDRT15, ADAMTSL5, IGSF22, ARAF, ARSK, NOC3L, PLCH1, TRPC4AP, NCAPG, CENPU, TMC7, PPIP5K1, SPATA31C1, GAB2, COL6A3, PDZRN3, NRG1, TOR4A, GBP6, DCK, GOLIM4, PACSIN3, RETREG3, HBEGF, NKAIN1, MYL9, RPS28, VAC14, MYH9, SLC39A9, SYPL2, OLFML3, PRKD1, TSPAN2, LRRN3, ACTA2, SEMA7A, H4C13, ANO10, PTPRB, TGFBRAP1, HECW2, INPP5F, SNX11, DENND2C, PKP2, C1orf105, KLF8, CDKN2B, MME, CENPK, SEMA3A, CILP, COLQ, NAGA, PEG10, CTSC, SEL1L3, KCTD9, ZDHHC16, MYORG, XKR8, PNPO, ANGPTL1, TRAF5, IGK, H2BC13, TNNC2, MKI67, TPMT, OS9, DPYSL4, DCLK2, DLGAP5, ACTA1, DUSP14, ADGRG1, TICRR, ZNF106, FAM89A, CHI3L1, LOXL4, KLHL38, TESK1, BUB1, ENO2, HUNK, G6PC3, SLC25A1, LEUTX, SERPINB12, CHML, RRP12, NECAP1, ARHGAP29, SERPINB7, AHNAK2, TOP2A, IMPG2, MAPRE3, KIF1C, ZC3H12C, CARD9, ANTXR2, ACACA, TPX2, TECRL, PDLIM1, SKA1, GLUD1, FERMT2, MBD3L2, NCAPH, AHSA1, CARMIL1, SLC4A3, NUSAP1, ATP7B, CSDC2, CCDC186, SHCBP1, TRIP13, MYOM1, CRIP2, PLA2G15, MCRIP1, SCAF1, GINS2, NEIL3, SRPRA, NSMCE1, PRKG1, MSMO1, NPNT, ITGA5, SLC17A2, MYO5A, IGF2R, HCN2, GPRC5A, AURKB, LDLR, PDLIM7, PIK3C2B, UBR7, VAT1, TMEM14A, CDCA8, TJP2, PCNX3, EIF5AL1, CYP4F2, UHRF1, SCAMP2, CD55, A1CF, SLCO5A1, EPHA4, CCDC59, MAP2K3, JPH1, CACNA2D1, GRK2, SH3BGRL2, AVPI1, SORBS1, PRKAA2, HMGCS1, NR4A1, RGS16, DTL, FASN, YARS1, CMKLR1, RCAN2, EXOSC6, RRM2, SAP30, CTSH, PDE7A, FBLN1, PLCD1, STK39, BRIP1, HAS2, TNFAIP6, TSPAN14, SQLE, FOXM1, ATP6V0A1, PLAGL1, CKAP2L, AKR7A2, RASGRP3, GMPR, FAM219A, CYSLTR1, CSRP3, RAPH1, CDK2AP2, RTL3, RAB9B, PDHA1, MYF6, NT5DC3, CA3, BLM, OXSR1, FOLR1, TBC1D4, TMOD4, SLC6A15, FBXO16, F2R, PLAAT2, LDLRAD3, PDE2A, NDC80, PRKCQ, CAVIN2, TMEM164, RAB40B, SLC35F1, WIPF3, GRIK2, CENPF, NAPG, EXOC6, ZNF823, MAGT1, SETDB2, CRIM1, RAB3B, UNC5B, CCNE2, PRUNE1, PHGDH, EHD2, MICB, CASQ1, TFPI2, PREPL, ACAN, SRF, CMYA5, KATNB1, CCDC190, PDRG1, IFNA1, HNRNPA0, L1CAM, CLN6, SGTB, SAMD5, CTNNBIP1, PRKCA, DUSP1, MVD, JAM3, PLEKHA1, SRPX2, MINAR1, DDN, EPB41L4A, TPD52L1, XBP1, PTPN13, KCNQ4, POU5F1B, URB1, ITGA7, DHCR7, MTMR3, JUP, MGLL, FIBIN, CDH8, SNX12, RPL39L, FST, TRIM38, VSIR, DPP4, RASL11B, IL20RA, FBXO27, LONRF1, MPV17L2, DNTTIP1, AASS, ADAMTS4, ARL4A, CFAP61, KIF24, PLK1, INSIG2, MEF2A, SLC9A1, BEAN1, MYEF2, TCAF2, GALNT17, RASAL2, ITPRIP, DNASE1L1, AREG, MCAM, PABPC4, TP53I3, DIAPH2, PLP2, FRK, GYS1, HSD3B2, CEP55, SMYD1, EGF, SLC25A4, TIMP3, BTG2, DAPK3, PDCD1LG2, MYD88, P2RX1, HSPB7, INTS14, CELA2B, OLFML2A, PDLIM5, EMP3, STING1, BAMBI, STARD4, ZBED4, AMOT, ENPP4, ZFPL1, SLC1A4, CHAC1, ADGRE2, RPRM, SLC38A5, LCA5, SEMA6C, GSTT4, CYRIA, FABP3, VEGFA, XIRP1, TNNT1, PPP1R17, PGM5, MAMDC2, TMEM97, LPXN, NOCT, C6orf15, TP53INP2, KIF18A, ERBB4, OR2L8, DPYSL5, RRAS, LNX2, FBXL16, TLN1, ITGB1BP2, APOL4, PER1, MGAT5, NPAS2, CDK1, ELMOD1, NRAP, MAP3K6, CCNA2, HTR3E, CDK4, SSX4, CNNM4, PCK2, FLVCR2, ADAMTSL4, DPP9, CD24, BOP1, PYCR1, MTM1, KNSTRN, NAV3, ITGB3, RGCC, E2F1, CSPG4, HDAC5, KRT31, PSMD5, TMEM169, RASGRF1, HDAC9, KIF11, CENPE, ACSS2, KIF20A, CENPI, INHBA, ALDH1B1, ST6GALNAC2, SLN, KRT80, SCD, FAM20B, VAMP3, ACSL4, TSPYL5, GPC6, PAMR1, NFATC3, EXPH5, MUC1, ZFP36L2, SNX7, PAQR5, INA, STC1, CD109, LRRFIP2, CNN2, KLF2, CRMP1, RABGGTB, TTC39B, RNF115, ZWILCH, LSS, LDAF1, NPPA, FHL3, RAPGEF1, SLCO4C1, SGO1, ATP8B1, EMP1, GPRC5B, PLIN3, OR7A5, HSPB6, PTPN20, ESCO2, TTK, MYL3, MORN4, INPP5A, SMOC1, SH3GL1, CNN1, SLC35A4, ITGAX, TGFB2, TSPY2, TCF19, MYOM2, MYH2, GAS2L3, KPRP, LRRN4CL, ASPM, SRM, UNC45B, RNF144B, FAM111B, HYOU1, RUBCNL, TM4SF1, TCAF1, DPP3, MAMLD1, BAIAP2, PRDM8, CD276, EFR3B, ITPR2, CPZ, CD36, NID2, PINK1, ACLY, MYBL2, TDRD1, C3orf52, PSPH, YIF1B, FOXC2, NKIRAS2, OR4X1, H2AC13, CCNB1, STMN2, MIER2, SERPINH1, H2AC21, TMT1B, UPRT, PCED1B, ADAMTS9, CRIP1, SKA3, XRCC4, RTL8B, PPP3CC, YIPF7, UAP1L1, FLG, SLC61A1, MICAL1, GDPD5, CACNG4, RGS4, SLC25A15, ACOT1, NCS1, RUSC2, DIAPH1, OLFM2, CDC45, MMP15, MSN, PPM1E, CNIH1, ST8SIA2, LPCAT3, CNTN3, RDH5, DUSP8, PRICKLE2, VPS26A, IPO4, FEM1A, SLC22A5, EIF4EBP1, MAD2L1, HMGCR, HACD1, IGFN1, ADIRF, ELOVL6, CMKLR2, SYDE1, CHSY3, CEP170B, CDKN3, TIAM2, SH3BGR, KLHL2, PCDH18, CA7, SCN3A, EXOG, CPD, KCTD5, DUSP5, NUP133, SERPINI1, CCDC85A, XPR1, PLEC, CCNB2, CEMIP, EXO1, SDE2, VGLL2, INO80C, TPD52L2, NACC2, HEY1, CDC25C, MFSD2A, H2AC8, FRRS1, SGK1, PKDCC, CREBBP, OPN3, OSTF1, PNPLA3, ST3GAL4, INPP4B, MINDY1, SOCS7, MYH7, GSG1, CELSR1, SREBF1, CCDC91, PLK4, PDXP, EPS15, MICAL2, SDAD1, ZNF280A, OIP5, TMC6, RCC1, PPP1R1A, PBK, GNLY, CEP85, MTHFD2, PADI2, FRY, CDCA2, AGBL1, HJURP, MICA, TRAM2, KIR2DS4, ZNF622, HASPIN, LIMS2, MYOT, FAM120A, CCNDBP1, AGL, LDB3, SLC25A51, PEX26, LIPG, PPP2R3A, MXRA7
